Paper: PMC3728985
Gene lists read by software from the paper's tables and supplementary files (Rummagene). Names were converted to human gene symbols, whatever the organism studied; row order is not kept.

Column: v1.xml-Table_2-HUGO_symbol
Genes (50): ADAMTS10 ARSB ASB10 BCOR C1QTNF5 CBS COL11A1 COL2A1 COL8A2 CREBBP CYP1B1 EFEMP1 EFNA5 FBN1 FKRP FKTN FOXC1 GJA1 GLIS3 HCCS IDUA LARGE1 LMX1B LOXL1 LRP5 MFRP MYOC NF1 NF2 OCRL OPA1 OPTN PAX2 PAX6 PITX2 PITX3 PLOD1 POMGNT1 POMT1 POMT2 PTCH1 RAX SBF2 SIX6 SLC4A4 VCAN VSX1 VSX2 WDR36 ZEB1
